Paper: PMC12094954
Source: Rummagene, which extracts columns of genes from supplementary tables. Genes are given as human symbols even where the study used another organism, and not in the table's order.

Column: Table1.docx-0-Marker
Genes (9): CCR3, CD14, CD19, CD63, CD69, ENPP3, IL3RA, IL5RA, PTPRC
